Paper: PMC11747637
Source: Rummagene, which extracts columns of genes from supplementary tables. Genes are given as human symbols even where the study used another organism, and not in the table's order.

Column: 42003_2025_7547_MOESM1_ESM.pdf-4-Target
Genes (25): ALOX5 PIM1 CA7 CA2 EGFR DAPK1 IGF1R GLO1 ADORA1 MPO ADORA2A PIK3R1 NOX4 PYGL AKR1B1 DRD4 FLT3 F2 CA1 XDH MAOA AURKB AVPR2 CYP19A1 GSK3B

Column: 42003_2025_7547_MOESM1_ESM.pdf-4-Target_1
Genes (25): CA14 MMP9 ALOX12 CXCR1 NEK2 ABCC1 PTK2 CA12 MMP13 CA9 CDK1 SRC CA3 CA6 MET CAMK2B MMP2 PLK1 ALOX15 KDR MMP3 CSNK2A1 PKN1 CA4 HSD17B2

Column: 42003_2025_7547_MOESM1_ESM.pdf-4-Target_2
Genes (25): CA13 AKR1A1 ACHE BACE1 INSR ABCB1 CYP1B1 TOP2A AKR1C4 PLA2G1B AKT1 NUAK1 GPR35 AKR1C3 MAPT NEK6 CA5A SYK KDM4E ALK AXL ABCG2 MYLK AKR1C1 AKR1C2

Column: 42003_2025_7547_MOESM1_ESM.pdf-4-Target_3
Genes (29): CCNB2 CDK2 TTR TOP1 SLC22A12 MMP12 HSD17B1 ESRRA CDK1 CCNB1 CD38 TERT APP AKR1B10 CDK5R1 CCNB3 ESR2 TNKS2 TNKS PTPRS PIK3CG PARP1 APEX1 TYR ARG1 CDK5 AHR CDK6 MPG
